Paper: PMC11264071
Source: Rummagene, which extracts columns of genes from supplementary tables. Genes are given as human symbols even where the study used another organism, and not in the table's order.

Column: AMS-20-3-115649.nxml-Table_I-Gene
Genes (6): TP53 APC SMAD4 RET KRAS ATM
